Source: Rummagene, which extracts columns of genes from supplementary tables. Genes are given as human symbols even where the study used another organism, and not in the table's order.

Genes (5): TPPP3, CLEC3B, SMTN, FAT1, NCALD
Column: nihpp-2024.01.08.574189v1.nxml-Table_1-BPS_vs_Control

Genes (6): NRXN2, PALM, TPPP3, NCALD, FAT1, SACK1A
Column: nihpp-2024.01.08.574189v1.nxml-Table_1-BPS_vs_DO

Paper: PMC10802429
